Paper: PMC10299457
Gene lists read by software from the paper's tables and supplementary files (Rummagene). Names were converted to human gene symbols, whatever the organism studied; row order is not kept.

Column: ijms-24-10151.pdf-3-Gene_Product
Genes (6): HSPA5, BACH1, HMOX1, ACTB, NQO1, SLC7A11
